Source: Rummagene, which extracts columns of genes from supplementary tables. Genes are given as human symbols even where the study used another organism, and not in the table's order.

Genes (5): CCL3, MIF, TNF, CXCL8, CCL4
Column: v1.xml-Table_1-Factors_tested

Paper: PMC3142316
